Paper: PMC13473644
Source: Rummagene, which extracts columns of genes from supplementary tables. Genes are given as human symbols even where the study used another organism, and not in the table's order.

Column: 41467_2026_75253_MOESM4_ESM.xlsx-DEGs_at_D0-Supplemental_Table_2_RNA_transcriptome_and_ATAC-seq_analysis_of_wild_type_and_KMT2D-sgRNA2_mediated_knockout_KMT2D_KO_HUDEP-2_cells
Genes (258): A4GALT, ABCA7, ABCB6, ACHE, ACKR1, ACSBG1, ADAM8, ADAMTSL4, ADGRG1, AGRN, AHNAK2, AK7, ALAS2, ALDOC, ANGPTL4, ANGPTL6, AQP1, AQP10, AQP3, ARHGAP23, ARHGDIG, ARHGEF37, ART4, ASIC4, ATOSB, ATP1B2, AXL, BAIAP2, BAIAP2L2, BEGAIN, BEX1, BLVRB, BNIP3, CAPN5, CARNS1, CASS4, CCDC88B, CD69, CHST2, CIDEB, CISH, CLCN2, CLDN7, CLIP2, COL18A1, COX6B2, COXFA4L2, CPOX, CRB2, CREB3L1, CRIP2, CSPG4, CXCL8, CYP17A1, CYP4F12, DLC1, DMTN, DNAJB2, DPF3, DUSP2, DUSP5, DYSF, EFHB, EGLN3, EGR1, EGR2, EHD2, ENO2, EPB42, EPN3, EPOR, EPPK1, ERFE, ESPN, ESRP2, EVPL, FAM117A, FGFRL1, FRMD4A, GAS2L1, GAS2L2, GFUS, GGT1, GJC2, GPR146, GPT, GYPA, GYPB, GYPE, HBA1, HBA2, HBB, HBD, HBG1, HBG2, HBM, HBZ, HDAC5, HEMGN, HEPH, HES5, HMOX1, HRH2, HSD11B2, ID1, IER3, IFI27, IGFL2, IL1RN, IMPA2, IRS1, ITGA2B, ITGB2, ITGB7, ITPR3, JAKMIP1, JUNB, KCNE3, KCNN4, KIAA0930, KIF21B, KIF26A, KIF5A, KIFC2, KIFC3, KRT13, KRT19, LAMA5, LGALS7B, LPIN1, LRP1, LRRC4, LRRC75A, LTBP1, LTBP2, LXN, MAL, MAP1A, MAP3K6, MICAL2, MKNK2, MST1, MYL4, MYO18A, MYO5B, N4BP3, NATD1, NCEH1, NDRG1, NDRG4, NHLRC4, NR4A1, NTRK1, NXF3, OLIG1, OSBP2, OTOP2, PCOLCE, PDZK1IP1, PFKFB4, PHETA2, PHLDB1, PHOSPHO1, PIGQ, PITX1, PLEKHA4, PLTP, PLXNA2, PPFIA4, PRDM11, PRDX2, PROCR, PRR5, PRRT1, PTCH1, PTGES, PTGS1, PTPRH, RAB3IL1, RAB6B, RARG, REEP6, RGCC, RGS10, RGS6, RHCE, RHD, RIMS3, RIPOR3, ROGDI, RORA, RUNX3, S100A3, SACK1A, SCPEP1, SDC4, SELENBP1, SEMA6B, SERHL2, SH3PXD2A, SHISA7, SLC16A3, SLC22A4, SLC25A37, SLC25A39, SLC29A1, SLC2A1, SLC2A4, SLC30A1, SLC37A2, SLC4A1, SLC6A19, SLC6A8, SLC6A9, SLC7A8, SLC8A2, SLCO4A1, SLFN14, SMIM1, SMIM5, SMOX, SNCA, SNX22, SPAG4, SPATC1L, SPTBN4, ST6GALNAC1, ST6GALNAC4, STAP2, STEAP3, SYNE3, TANGO2, TBC1D10C, TEX19, TMC5, TMC6, TMEM52, TMEM86B, TMOD1, TNK2, TNNI3, TNS1, TNXB, TREML2, TRIM10, TRIM29, TSKU, TSPAN17, TSPAN32, TSPAN5, TSPO2, TUBA4A, TUBB1, TUFT1, UBAC1, YPEL4, ZFPM1, ZMIZ1

Column: 41467_2026_75253_MOESM4_ESM.xlsx-DEGs_at_D3-Supplemental_Table_2_RNA_transcriptome_and_ATAC-seq_analysis_of_wild_type_and_KMT2D-sgRNA2_mediated_knockout_KMT2D_KO_HUDEP-2_cells
Genes (578): ABCA7, ABCB6, ABCG2, ABTB1, ACADS, ACBD4, ACHE, ACKR1, ACKR2, ACSBG1, ACSF2, ACSL1, ACSL6, ADAM32, ADAM8, ADAMTSL2, ADAMTSL4, ADGRF3, ADIPOR1, ADRB2, AGER, AGPAT4, AGRN, AHNAK2, AHSP, AK1, AK7, AKR1C3, ALAD, ALAS2, ALPL, AMY2B, ANGPTL4, ANGPTL6, ANKH, ANKRD18A, ANKRD36C, ANKRD9, ANO8, APOL3, APOL6, AQP1, ARG1, ARG2, ARHGAP23, ARHGDIG, ARHGEF37, ARMH4, ARRB2, ARRDC2, ARRDC3, ARRDC4, ART4, ASAH1, ASAP1, ASIC3, ATF3, ATG2B, ATG4A, ATG4D, ATN1, ATOSB, ATP1B2, ATP2A1, ATP5IF1, ATP8A1, ATP8A2, AZU1, BAIAP2, BAIAP3, BBC3, BBOF1, BCAR3, BCL6, BEST1, BEX1, BLVRB, BMF, BPGM, BSG, BSN, BTG1, BTG2, C17orf107, C21orf58, C5, CA1, CALCOCO1, CAPN5, CAPRIN2, CAPS2, CARNS1, CASZ1, CAT, CATSPERG, CBLN3, CBX7, CCDC121, CCDC71L, CCDC88B, CCN1, CCND3, CCNDBP1, CCR10, CCS, CD58, CD80, CDH6, CDK11A, CDKN1A, CDKN1C, CDKN2B, CDKN2D, CEBPB, CFAP53, CHAC1, CHN2, CHST2, CIDEB, CISH, CLCN2, CLDN15, CLDN7, CLDND2, CLIP2, CLK3, CLU, CLYBL, CMKLR1, CNBD2, COL18A1, COL6A2, COL7A1, COLQ, COX6B2, CPAMD8, CPEB4, CR1L, CRB2, CREB3L3, CREBRF, CRIP2, CRYM, CSAD, CSKMT, CTSF, CYB5A, CYBRD1, CYP2S1, DBP, DCAF11, DDI2, DDIT3, DIPK2A, DMTN, DNAAF3, DNAH1, DNAJA4, DNAJB2, DNAJB9, DNHD1, DPF3, DRP2, DST, DUSP1, E2F2, E2F7, EGFL8, EGLN3, EHBP1L1, EIF2AK1, EIF4A1, ELL2, ELMO3, ELOVL1, ENDOD1, EPB42, EPN2, EPOR, ERFE, ESPN, EZH1, FAAH, FAM117A, FAM131A, FAM13A, FAXDC2, FHDC1, FKBPL, FLCN, FN3K, FNBP1L, FOS, FOSB, FOXH1, FOXO3, FRMD4A, FUT1, FZD5, GABARAPL1, GADD45A, GADD45B, GADD45G, GAS2L1, GCHFR, GCLM, GCNT2, GDF15, GDI1, GFOD1, GFUS, GGT1, GNRH1, GPCPD1, GPR146, GPR176, GPR68, GPT, GSDMB, GUCA1B, GUK1, GYPA, GYPB, GYPC, GYPE, H1-0, H1-10, H1-6, H2AC25, HAGH, HAS3, HBA1, HBA2, HBB, HBD, HBG1, HBG2, HBM, HBQ1, HBZ, HDAC5, HECTD4, HEMGN, HEPACAM2, HES2, HES4, HES5, HEXIM1, HIP1, HMBS, HMOX1, HRH2, HSBP1L1, HSD11B2, HSF4, HSPA2, HSPA6, HYI, HYPK, ID3, IER3, IER5, IFIT1B, IFRD1, IGSF3, IL1RN, IL40, IL6ST, IMPA2, INSIG1, IQCN, IQSEC1, IRAK2, IRF1, IRF9, IRS2, ISG20, ITGB2, ITPR3, ITPRIP, IZUMO4, JAKMIP1, KAT2B, KCNAB2, KDM7A, KEL, KIAA0513, KIF26A, KIF5A, KIFC2, KLF10, KLF4, KLF9, KLHDC8A, KLHL24, KLHL32, KLLN, LAMA5, LFNG, LHPP, LRP1, LRRC7, LRRC75A, LRRN2, LTBP1, LTBP2, MACO1, MAFA, MAFB, MAFF, MAGIX, MAP1A, MAP3K8, MCF2L2, MGST3, MICAL2, MKNK2, MLXIPL, MMD, MOB1B, MOSPD1, MRGPRE, MST1, MT1X, MUC5B, MXD3, MXI1, MYCBPAP, MYL4, MZF1, NANOS1, NARF, NATD1, NCEH1, NCOA4, NDRG1, NDUFV2, NEK5, NHLRC4, NOL3, NOTCH4, NPB, NPIPB4, NPRL3, NR1D2, NRARP, NT5M, NUDT4, NXF3, ODAD1, ODAD4, OPLAH, OPTN, OSBP2, OTUD1, P4HA2, PAM16, PAN2, PANX2, PAQR9, PBX1, PCK1, PCSK4, PDIA2, PDK2, PDZK1IP1, PER1, PFKM, PGF, PHLDA2, PHOSPHO1, PIGQ, PIK3IP1, PIP5KL1, PISD, PKD1L3, PLEKHH3, PLIN5, PLK2, PLSCR4, PMAIP1, PMM1, PNPLA7, PNRC1, PODNL1, PPDPF, PPOX, PPP1R15A, PPP2R5B, PRDM11, PRDX2, PRRT1, PRX, PSMD9, PSMG3, PTGS1, PTMS, PTPRF, PTPRJ, RAB3IL1, RAB3IP, RAB6B, RANBP10, RAP1GAP, RARG, RASD1, RASGEF1B, RASL11B, RBM14-RBM4, RBM38, REEP6, RGCC, RGS10, RGS2, RGS6, RHCE, RHD, RHOB, RIMS3, RIOK3, RIPOR1, RIPOR3, RND1, RNF123, RNF213, ROGDI, RORA, RRAD, RSRP1, RUNDC3A, SACK1A, SALL4, SCART1, SCN4A, SCPEP1, SDC4, SDS, SELENBP1, SEMA6B, SEMA6C, SERHL2, SERINC2, SESN2, SGK1, SH2D3C, SH2D6, SH3GLB2, SHARPIN, SHISA7, SLC10A3, SLC22A4, SLC25A37, SLC25A39, SLC25A42, SLC29A1, SLC2A1, SLC2A4, SLC30A1, SLC30A10, SLC36A1, SLC37A2, SLC4A1, SLC50A1, SLC6A19, SLC6A9, SLC7A11, SLC9A1, SLFN14, SMAD6, SMIM1, SMIM5, SMOX, SNAI1, SNCA, SNX22, SNX32, SOCS3, SOX6, SPACA6, SPACA9, SPATA1, SPATC1L, SPMAP2L, SPON2, SPTA1, SQOR, SRGAP2B, ST6GALNAC1, ST6GALNAC4, STARD5, STK11, STOML1, STX1A, STX2, SYBU, SYDE2, SYNE3, SYTL3, TAGLN, TAL1, TANGO2, TAS2R30, TAX1BP3, TBC1D17, TBC1D22B, TCEANC, TCP11L2, TCTA, TENT5B, THBS3, TMC5, TMCC2, TMEM120B, TMEM140, TMEM233, TMEM63B, TMEM63C, TMEM74B, TMEM86B, TMEM8B, TMOD1, TMPRSS11F, TMT1A, TNFSF9, TNK2, TNNI3, TNS1, TP53INP1, TP53INP2, TPO, TPRG1L, TREML2, TRIM10, TRIM52, TRIM58, TSC22D3, TSKU, TSPAN5, TSPO2, TTC23, TUBA4A, TUBB1, TUBB3, TUBG1, TUBG2, TUFT1, TXNIP, UBAC1, UBE2H, UBE2V1, UBXN6, UCP2, UCP3, ULBP1, ULK1, UROS, USHBP1, USP49, UTY, VAMP2, VIL1, VSIR, VWA7, WBP2NL, WDR74, WIPI1, YIPF6, YOD1, YPEL3, YPEL4, YPEL5, ZBTB4, ZC3H6, ZFP36, ZFYVE21, ZMIZ1, ZNF296, ZNF652
